Gene lists read by software from the paper's tables and supplementary files (Rummagene). Names were converted to human gene symbols, whatever the organism studied; row order is not kept.

Genes (13): IL7, IL1B, IL10, IL3, IL4, IL15, IL27, IL2, IL17A, IL37, IL6, IL5, IL18
Column: cancers-15-05383.nxml--Cytokine
Caption: cell types to produce different effects, some of which may lead to resistance [27] (**Table 1**)  Basic characteristics of cytokines [26]IL-1IL-2IL-3IL-4IL-5IL-6IL-7IL-8IL-10IL-12IL-15IL-18IL-21IL-23GM-CSFIFN-αIFN-γTGF-βTNF-αIL-17IL-27IL-35IL-37

Paper: PMC10670546
